Paper: PMC7281935
Source: Rummagene, which extracts columns of genes from supplementary tables. Genes are given as human symbols even where the study used another organism, and not in the table's order.

Column: 13059_2020_2035_MOESM9_ESM.xlsx-Additional_file_9_-_Table_S8-Unnamed_1
Caption: FOXA1, and ISL1 are distributed over promoters, UTRs, and multiple TFBS regions (Additional file **9**)  Additional file 9: Table S8. Annotation of select genes outside the Key GBM genes’, associated NCCMs with data from the ENCODE portal and UCSC browser databases
Genes (40): ALX1, ARL6, CAV1, CAV2, CAVIN2, CDH7, DACH1, DLX5, DLX6, EBF1, FOXA1, FOXP2, GNAT3, GNRH1, GRM3, HS3ST4, IGF1, INHBA, ISL1, MET, MIPOL1, MSC, MSX2, OPN5, PITX2, PKHD1, PTCHD4, PYDC2, SDHAF3, SLC10A2, SLC25A21, TBX18, TENM3, TFAP2B, TFAP2D, TMEFF2, TPH2, TRHDE, TRPA1, TTC6

Column: 13059_2020_2035_MOESM4_ESM.xlsx-Additional_file_4_-_Table_S3-Additional_file_4_Table_S3_List_of_Key_GBM_genes_n_78_pooled_from_SweGBM-1_FMGs_and_TCGA-GBM_SMGs
Caption: in GBM by combining the SweGBM-1 SMG/FMG and TCGA-GBM SMG gene sets (Additional file **4**)  Additional file 4: Table S3. List of Key GBM genes (n = 78), pooled from SweGBM-1 FMGs and TCGA-GBM SMGs
Genes (77): ABCB1, ABCC9, ADAM29, AFM, ATRX, BRAF, CALCR, CDH18, CDH9, CNTNAP2, COL1A2, DCAF12L2, DCHS2, DYNC1I1, EGFR, FLG, FOXR2, GABRA1, GABRA6, GABRB2, HCN1, HRNR, IDH1, IL18RAP, IL4R, KEL, KLK6, KRTAP20-2, LRFN5, LRRC55, LUM, LZTR1, MUC16, NF1, NLRP5, OR4D5, OR5AR1, OR5D13, OR5D18, OR5P2, OR5W2, OR8K3, PCDH11X, PDGFRA, PIK3C2G, PIK3CA, PIK3R1, POTEF, PSG8, PTEN, QKI, RB1, RPL5, RYR2, SCN9A, SDK1, SEMA3C, SEMA3E, SEMG1, SLC26A3, SLC5A7, SPTA1, STAG2, SULT1B1, TGFA, TMEM147, TP53, TPTE2, TRAT1, TRPV6, TTN, UGT2A3, UGT2B28, UGT2B4, WNT2, ZNF99, ZPBP

Column: 13059_2020_2035_MOESM5_ESM.xlsx-Additional_file_5_-_Table_S4-Unnamed_1
Caption: from the ENCODE Analysis Hub [37] and the UCSC Genome Browser [16] (Additional file **5**)  Additional file 5: Table S4. Annotation of the NCCMs associated with the key GBM genes based on data from the ENCODE portal and the UCSC Browser databases
Genes (59): ABCB1, ABCC9, ADAM29, AFM, BRAF, CALCR, CDH18, CDH9, CNTNAP2, COL1A2, DCHS2, DYNC1I1, EGFR, FLG, GABRA1, GABRA6, GABRB2, HCN1, HRNR, IDH1, IL18RAP, IL4R, KEL, LRFN5, LRRC55, LUM, LZTR1, NF1, OR4D5, OR5AR1, OR5D13, OR5D18, PCDH11X, PIK3C2G, PIK3CA, PIK3R1, PTEN, QKI, RB1, RYR2, SCN9A, SDK1, SEMA3C, SEMA3E, SLC26A3, SLC5A7, SPTA1, STAG2, SULT1B1, TGFA, TMEM147, TPTE2, TRAT1, TRPV6, TTN, UGT2A3, UGT2B28, WNT2, ZPBP

Column: 13059_2020_2035_MOESM2_ESM.xlsx-Additional_file_2_-_Table_S1-Unnamed_1
Caption: Among the coding variants, MuTSigCV [**2**]  Additional file 2: Table S1. TCGA top 20 GBM genes that overlap with SweGBM-1 cohort
Genes (20): APOB, ATRX, EGFR, FLG, FLG2, HMCN1, LRP2, MUC16, NF1, OBSCN, PIK3CA, PIK3R1, PKHD1, PTEN, RB1, RYR2, SPTA1, SYNE1, TP53, TTN

Column: 13059_2020_2035_MOESM7_ESM.xlsx-Additional_file_7_-_Table_S6-Unnamed_5
Caption: patients; one or more NCCM/patient with an equal distribution of intergenic and intronic NCCMs (**7**)  Additional file 7: Table S6. Regulatory analysis of select Key GBM and OPCG NCCMs are shown here. The top five ranks of the most substantial difference of affinity between wildtype and mutated sequences are listed
Genes (46): ARID3A, BRCA1, CEBPA, CREB1, CTCF, E2F1, FEV, FOXA1, FOXC1, FOXD1, FOXF2, FOXI1, FOXL1, FOXO3, GATA2, HINFP, HLF, HNF1B, HNF4A, HOXA5, IRF1, IRF2, JUN, MEF2A, NFATC2, NFE2L2, NFIC, NFYA, NKX3-1, NR2F1, NR3C1, NR4A2, PBX1, REL, RELA, REST, RUNX1, SOX10, SPIB, SRF, SRY, TBP, TBXT, TP53, ZEB1, ZNF354C
